Source: Rummagene, which extracts columns of genes from supplementary tables. Genes are given as human symbols even where the study used another organism, and not in the table's order.

Genes (5): SLC25A45, CAPRIN2, NPHP1, GPSM2, PSRC1
Column: ADVS-9999-e76239-s002.docx-1-CEP192; ADVS-13-e76239-s001.docx-1-CEP192

Genes (6): ULK3, ATXN2L, CPNE1, MAP3K3, ARHGEF40, VPS29
Column: ADVS-9999-e76239-s002.docx-2-ATG4D; ADVS-13-e76239-s001.docx-2-ATG4D

Genes (6): ITGA7, TTC31, MSTO1, CSAG3, SH3BP2, SMG7
Column: ADVS-9999-e76239-s002.docx-2-PCNT; ADVS-13-e76239-s001.docx-2-PCNT

Genes (6): TRMT11, UBE2J2, PBX4, KALRN, MIB2, ATP5PO
Column: ADVS-9999-e76239-s002.docx-2-PPIEL; ADVS-13-e76239-s001.docx-2-PPIEL

Genes (5): MFF, UBE2T, PRPF38A, CEP170, SH3YL1
Column: ADVS-9999-e76239-s002.docx-2-GCNT2; ADVS-13-e76239-s001.docx-2-GCNT2

Genes (5): TRERF1, TATDN1, PDXK, IFTAP, BPTF
Column: ADVS-9999-e76239-s002.docx-2-ZNF266; ADVS-13-e76239-s001.docx-2-ZNF266

Genes (5): CCDC14, CA14, ANXA2, PIGA, ZSCAN25
Column: ADVS-9999-e76239-s002.docx-2-CEP164; ADVS-13-e76239-s001.docx-2-CEP164

Genes (5): ZNF707, LLGL1, UBQLN1, B4GALT4, STK16
Column: ADVS-9999-e76239-s002.docx-2-BX890604_2; ADVS-13-e76239-s001.docx-2-BX890604_2

Genes (5): KIF9, SPATA6, AACS, AKT2, ARIH2
Column: ADVS-9999-e76239-s002.docx-3-HDAC11; ADVS-13-e76239-s001.docx-3-HDAC11

Genes (46): ATXN2, PKIG, RNF167, CCT8, NUDCD3, SLC25A41, MIMS1, LARGE1, DUSP18, ZNF761, GATD3, PISD, LAT, FLRT3, DZANK1, C1QTNF6, WWP2, EP400, NUDT13, ZNF256, BCAR1, ZNF324B, APOBEC3D, CSNK2A1, CORO6, ATXN2L, TRPM4, FLOT2, NFAT5, FUZ, SPG7, GEMIN7, RPRD1A, DPY19L3, KRABD5, TRAPPC8, ABCA5, XPO6, KIAA1755, ZBTB21, EPN2, IZUMO4, SPECC1, MTMR3, CCNE1, POM121
Column: ADVS-9999-e76239-s002.docx-5-PRMT2; ADVS-13-e76239-s001.docx-5-PRMT2

Genes (41): DCAF11, KIAA0586, METTL26, VDR, DNAAF4, SPRYD7, RNF34, RACGAP1, NAA60, LTA4H, ZNF592, NDRG2, VEZT, NRF1, MAPK1IP1L, PILRB, NTAN1, TM7SF3, CPNE1, SLC24A1, SPATS2, PPIP5K1, SGCE, GOLT1B, VPS29, TMEM260, ANKRD10, RNF111, ZFAND6, CHTF18, MEIOB, CENPK, ALKBH6, ATXN7L1, MAPKAPK5, IFT56, CHSY1, PDXDC1, ARHGEF40, SPOP, CEP41
Column: ADVS-9999-e76239-s002.docx-5-PKD1P1; ADVS-13-e76239-s001.docx-5-PKD1P1

Genes (45): HINFP, AFMID, CATSPER2, RPS6KB2, SLC43A1, ZNF516, SLC25A45, CTBP2, PIGA, LMBR1, NT5DC3, STK33, ATG9B, NT5C2, EXOC7, ZFYVE27, FNTB, TMX3, PCSK7, VTI1A, KDM2A, ESRRA, PGAP2, FRMD8, KRABD3, ZNF823, LCORL, PHLDB1, HPS4, TUSC3, LMLN, MARCHF8, PPP6R3, ASAH2B, TNFRSF19, PEAK1, CACNB3, PMM1, PIK3IP1, ANAPC10, SIRT6, ABCC4, REPIN1, VWCE, DMPK
Column: ADVS-9999-e76239-s002.docx-5-AC009533_1; ADVS-13-e76239-s001.docx-5-AC009533_1

Genes (49): MAP4, CCDC66, ZNF429, PHF7, XPO4, HPS1, FYRD1, SMN1, RBM6, POTEE, FGFR3, CEP57L1, KPNA1, MGAT5, FBF1, STAG2, WASHC1, CCDC191, PCNX2, PCSK4, TNFAIP2, EYA3, N4BP2, ZBTB38, GALE, PABPC1L, TTLL3, ATL2, RUVBL1, IP6K2, IFT122, SPIN3, RHOC, PABPC4, NSL1, MICAL1, CAPN7, GLT8D1, IMMP1L, MEF2A, TAF1, BCHE, ITGA7, ICE2, LTBP4, AP1G1, DZIP1L, FIGNL1, ARHGAP11A
Column: ADVS-9999-e76239-s002.docx-5-OBSCN; ADVS-13-e76239-s001.docx-5-OBSCN

Genes (41): TP53INP1, PHF21A, THEMIS2, KLHL24, RHOT1, TPM4, GPSM2, HSD11B1L, METTL5, TRPC1, DMAC2L, CEP44, CMTR2, NAV2, SYNGAP1, ZNF880, UBQLN1, RAPGEF6, USPL1, RAPGEF2, CFAP119, C9orf85, YAP1, LYRM1, TMEM253, AKT2, MFSD8, PALB2, MPPE1, NADSYN1, MSH5, DNAJC27, ELN, PYM1, RABGGTB, EIF4G1, STAU2, ATG12, SLC38A9, PPP1R12B, SCAPER
Column: ADVS-9999-e76239-s002.docx-5-AGBL5; ADVS-13-e76239-s001.docx-5-AGBL5

Genes (44): PPP2R5C, MRPL55, SLC2A8, RTKN, CCDC125, ZNF618, ZGRF1, FER, CAP1, SPTLC1, GIGYF2, TMEM116, SLMAP, TTC3, POLQ, SMG5, ZNF691, AFDN, RMDN1, TUT7, NEDD1, SCMH1, FXYD6, ROBO1, FAM86B2, CYP20A1, ZDHHC11, BROX, SCLT1, IL17RC, CLIP1, MBOAT2, USP47, PHACTR4, TSEN15, BRWD3, RWDD3, NME6, SPP1, HEXIM2, GLRB, RCC1, TBCE, NRBP2
Column: ADVS-9999-e76239-s002.docx-5-PDE9A; ADVS-13-e76239-s001.docx-5-PDE9A

Genes (44): MFF, L3MBTL3, WDR17, KMT2C, ZNF266, BRAF, MTMR12, GBA2, GPR157, NEDD4L, CROCC, BCL11A, LETMD1, PACRGL, SLC35D4, SCLY, COQ8A, YTHDC2, SEMA3G, DHRSX, LIMK2, TRPS1, ACTN2, LIPT1, KCTD9, CEP152, GTF2H2, RO60, ZSCAN25, THAP8, SLC33A2, C11orf65, RGS3, RAB4A, NKTR, POLB, TNK2, CCDC112, DTNB, UROS, NFKBIZ, ANKRD11, WWP1, SCNN1D
Column: ADVS-9999-e76239-s002.docx-5-MSTO2P; ADVS-13-e76239-s001.docx-5-MSTO2P

Genes (41): AKAP9, PSPH, CS, ABL2, NDUFV3, ADAP1, VPS13B, WDR27, UMAD1, GXYLT1, KCTD20, RNF14, NASP, LRRC23, TCTN1, CAMLG, PHYKPL, TIAM2, POLR2J3, MAD1L1, ANKRD6, DENND2A, SEPTIN4, YWHAH, PDGFC, ASPM, MED12L, MDC1, PSMD6, TBC1D31, KLHDC10, MECP2, CAMK2G, LPIN1, ST6GALNAC6, PPARGC1B, TBL1XR1, CKLF, ERBB2, FAM193B, BRSK2
Column: ADVS-9999-e76239-s002.docx-5-LAS1L; ADVS-13-e76239-s001.docx-5-LAS1L

Genes (20): SMAD2, ZBTB12, PITX1, POU6F1, OTX1, LMX1A, RBPJ, LBX1, KLF6, CREB1, NFATC2, GSC, OTX2, ZNF417, KLF2, HOXA2, ZNF460, EMX2, SP5, EMX1
Column: ADVS-9999-e76239-s002.docx-7-Protein_Name; ADVS-13-e76239-s001.docx-7-Protein_Name

Paper: PMC13336356
